Paper: PMC7541709
Source: Rummagene, which extracts columns of genes from supplementary tables. Genes are given as human symbols even where the study used another organism, and not in the table's order.

Column: v1.xml-Table_1-Gene
Genes (10): CD63, FKBP5, TMBIM6, DUSP5, PELO, CREB5, FLOT1, RPAIN, IRAK3, CD46
